Paper: PMC6527683 (part 11 of 12)
Gene lists read by software from the paper's tables and supplementary files (Rummagene). Names were converted to human gene symbols, whatever the organism studied; row order is not kept.

Column: 41467_2019_9773_MOESM32_ESM.xlsx-Supplementary_Dataset_29-Unnamed_18
Caption: genes affected by the same association signals in each cell type analyzed (Supplementary Data **29**)  Supplementary data 29
Genes (357): NCOR2, NIPBL, TMPRSS3, KIF2C, TTC21B, IWS1, SPIDR, AP1G1, TFAP4, TPBGL, CR1, CNOT1, IL2RA, ARHGAP26, PRKCH, ATRN, UBE2G1, MPEG1, KIAA0319L, ALDH1L1, PELI1, SEMA4D, SH3BP2, ST6GAL1, BORCS8-MEF2B, ITGAX, FAM219A, MINK1, FRMD4A, DNMT3A, PCF11, A3GALT2, ZDHHC7, LRRC41, CUX1, OASL, EXOC2, DNAJC16, SLX4IP, NINJ2, DNAJC5, PGAP1, RHOH, IFT57, IFNGR1, PDK1, CSGALNACT2, ANAPC4, ESCO1, MED15, PAX7, ADIRF, UBE4B, TXN, ETS1, WNT9B, SNX14, CNTN1, CPSF6, PPP3CA, TMEM98, KLF7, CRTAP, VPS13A, SND1, DIAPH1, TAPBPL, CRLF3, SLC12A7, FOCAD, EP400, RPS6KA5, UBE2O, FRMD5, RREB1, AGO2, SDAD1, CSNK1G3, CARD8, AAR2, ERCC6, FCRLA, CABCOCO1, NEK1, ARID2, SGSM2, MCTP1, BBS4, ING3, TDG, SRP54, CCDC122, SPAG1, SETD2, NPR2, RGS6, BCL2, NMU, B4GALT5, RNF216, TMX3, STN1, CCR6, RIN3, RELCH, IQGAP2, ICOSLG, PIEZO1, PSMD14, PPHLN1, IFRD2, ABTB3, SSH2, MCM9, PDE4B, DENND1B, NAB1, HGSNAT, ANTXR2, OPALIN, TBCE, TFPI2, SREBF2, NCK2, PLCL2, ZCCHC14, TRUB1, IARS1, PPP4R1, ZNF823, SDCCAG8, GRB10, PRR5, ELAVL4, HIVEP3, PGAP3, DYM, WWP2, GNAQ, ATG16L1, RNF212B, TCAIM, IQSEC1, MPPED2, COL6A6, NADK, TNPO2, KIAA1671, PPM1K, PDE4D, COL11A1, DMRT1, ST6GALNAC4, ZNF365, FARS2, ARID4A, ETV3L, PCNX1, ITGA2, LITAF, TOP1, FAM149A, PTPN11, UBE2W, TAF3, NSD1, INPP4A, ZNF652, VIPAS39, JAK1, NCOA3, NUMB, ACOXL, IPO8, MAPK10, CD247, AP1B1, AUH, PRPSAP2, ITPK1, SLC35A1, ATP11B, KIF17, STK38, KLF3, VAV3, ALPK2, PREX1, ITPR1, KREMEN1, PRKD3, ARHGAP15, IFI16, WDR62, PPARG, PLXNC1, MPHOSPH8, ANKRD33B, ST8SIA4, DOCK9, STX2, TOX, DCUN1D4, L3MBTL3, MMRN1, OVOL1, DOCK10, EPC2, EGFR, ITK, SYT10, CSK, TTC33, SIDT1, PARP1, MAL, MED21, CCDC7, CLIP1, FOXK2, JAK2, DNMBP, REEP4, MBP, EIF2AK3, ATF7, NRROS, CORO1C, LRR1, TAF4, KASH5, UCK2, NLRC5, FOXO3, GALC, SUSD6, ERGIC1, GEMIN2, NREP, COG6, RBMS1, CNOT2, LCP2, LRIG1, GATAD2B, FYCO1, CD59, CPEB3, CHD2, DEPTOR, CFDP1, TIFA, SDHB, PALM2AKAP2, TTC21A, LAT, GSAP, USP48, GJC2, SEC22C, KDM3A, SIK3, PHKG1, DIP2A, TCF7L2, IFNAR1, CYP24A1, BCL2L11, ZNF510, TUB, CASP8, PTPRC, FCHSD1, SLC44A3, TMPRSS11D, FAM167A, VWA8, DIPK1A, CHAC1, NEDD9, RABGAP1L, MAPRE1, MROH5, FDX1, PXK, CSDE1, SLC35F5, PROSER3, USP28, ENTREP2, CHURC1-FNTB, NPFFR1, SGMS1, LIPT2, CFAP61, NHSL1, TTC5, TK2, BICRA, ZC2HC1A, TMC2, TAF6L, LRIG3, PPP2R2A, RFT1, HNRNPUL1, NAP1L1, TOPBP1, HPSE2, KLHL29, SLC27A2, IL18R1, DCP1B, GIMAP8, BAZ2B, KIF20B, MLLT10, MAML3, RAPGEF6, GATAD2A, OXR1, TBC1D14, KIAA0040, IL2, BLOC1S6, CD44, KAT6B, TTC39B, ARHGEF3, TNKS, BCL2L13, NFATC1, R3HCC1L, GATB, CYP19A1, FAM3D, AKAP13, STK39, C3, MGAT5, IKZF2, PRLR, WDR48, BCKDHB, TMEM106B, PVALEF, MTHFR, CROT, GFPT1, CFAP91, TSPOAP1, BRF1, DIP2B, ABCA7, VPS37A, MAP4K5, ATP10A

Column: 41467_2019_9773_MOESM32_ESM.xlsx-Supplementary_Dataset_29-Unnamed_19
Caption: genes affected by the same association signals in each cell type analyzed (Supplementary Data **29**)  Supplementary data 29
Genes (678): THRAP3, MSH3, OGFRL1, OSBPL3, KRABD2, COQ8A, ATP1B1, NUMB, RNF130, SMIM19, ELMO1, ING3, PCSK6, RNF123, PTK2B, SLC22A13, FGG, TNR, USP12, ZFAT, INO80D, TNFSF13B, CRACR2A, RIN3, SIPA1L3, PDE7A, SH3BP4, DCC, KCNK9, NINJ1, GRB14, AREG, ROCK2, C5orf15, CACNA1D, HSD17B4, COL23A1, TP73, FSIP2, FRMD4A, IPCEF1, SLF2, PBX3, TMEM178B, PCP4, ATP8A1, PTDSS2, ITGB6, DAB1, IL31RA, ITGA3, NUDT12, TBC1D1, DNAJB14, MED16, GRIP1, FLCN, LRP2, TRPM1, B3GALT6, AKAP1, EIF2AK2, EIF5B, OSM, DAB2IP, VPS39, KCNMA1, PRKCB, ACOXL, XRCC5, RNF144B, CCDC141, ARHGAP15, EYA2, ARB2A, RNPEP, YTHDC2, HDAC9, CEP97, TRIM33, DIP2A, BRD10, ATXN7L1, EMP1, ATF2, NDUFA9, SON, CRBN, ZMIZ1, MCU, AFF1, PHACTR3, STK39, ZNF100, TSC2, WARS1, B3GALNT2, FETUB, SLFN13, FER, PARP12, GDAP1, CEACAM3, AQR, GAS7, AK9, FILIP1, ANTXR2, TARBP1, ARHGAP31, CDH20, SPIB, KCMF1, COPB2, ABHD12, WNT5B, BICD1, FGF20, DYRK1A, G3BP1, CORO2B, TTC7B, FGGY, GRXCR1, SYK, TPK1, CIMIP1, PFKFB4, SLC9A3, PRKACB, HYCC1, RAPGEF2, PAK4, FSTL4, POT1, PPM1K, WWC2, FANCA, SLC6A11, NLRP1, ELMOD1, MC3R, C5orf58, ARID5B, ACOX3, UTP11, PDGFRA, ABCC4, MAGI2, MRPS35, DENND5A, PUM2, FOXN3, TDRD3, ANKRD17, ADAM19, SPATA18, TAFA4, MORN3, FOXP1, CDK6, TTLL5, UQCRC2, ST6GALNAC5, NFYA, TTC39B, ACSL1, ALG10B, GRID1, IQGAP2, LYPD6B, UEVLD, HDDC2, IMMT, FOCAD, TNRC6B, ADAMTS20, TNC, ZNF341, OSBPL10, TCF12, FOXK2, RABGAP1L, KIAA1328, ZNF763, HERC4, CCT6B, PPP4R2, FHIP1B, HNRNPM, CSRP1, USF3, PPIP5K2, BCAT2, KLF4, CDK5RAP2, TRIM35, OC90, CTSL, MAML2, ALG14, FOXN2, ROS1, TMEM131, SPAG16, RTN4, SLC22A2, SNX14, RDH13, MAP3K5, LEKR1, TCTN1, STMN2, TEAD1, RNF10, ANXA4, POMP, CROT, ATP8A2, ADAMTS1, MACROD2, CEP120, DESI2, GOLGA3, NCKAP5L, QRFPR, SLC10A7, TXNRD1, PYHIN1, ADAT1, ZNRF2, UPP1, NCKAP1, SLMAP, MCPH1, WDR72, TGFBR2, ELF2, MYCL, POFUT3, CDKAL1, SIN3B, RGS6, DCAF17, METTL5, SPOCK3, TMEM184B, FCRL3, BUD23, UNC93A, TRERF1, RAPGEF4, HOOK3, BTBD2, GNA11, GABRB1, RPN1, LAMA3, ALG6, ZNF451, OXCT1, AHCYL2, MCTP2, CD200, REC114, DCP2, COMMD6, PFKFB3, SLC6A9, REST, MYL12A, FMNL2, KDM3B, LRRC8B, TCF4, EPC1, RASGRP3, STK4, SMYD3, CREB5, KIAA0825, SGSH, DCAF1, EBF3, TOP1, EZR, SPTLC1, ALOX5, BABAM2, EMC2, OPRK1, IRF2, DIPK2A, G3BP2, STAP1, ARHGAP18, RBM26, NCOA4, SLC1A4, RSU1, VGLL4, SPRING1, UBE3C, PIP4K2A, FARS2, KLF11, KAT6B, FBXO28, MYH6, SGPP2, LDLRAD4, SEC24D, HAPSTR1, NEDD4L, DET1, NUDT7, VPS13B, COL4A1, PDSS2, ASTN1, PMAIP1, CRYZ, RIGI, TNFRSF8, SLC4A4, BIRC6, RPS6KA1, SLC41A3, CAMTA1, AP3S2, NIPA1, MEX3C, DRC9, NUP98, NKAIN3, CCDC59, NEK3, NTRK2, ABCA6, ANTXR1, NLRC3, ITPR1, CHAT, PRDM2, CRIM1, CASP12, FBXL4, XYLT1, EXOC4, SIM2, MARK3, PERP, MAST4, SYNE2, SUCO, NCOA2, ARAP2, SGF29, LCTL, KRCC1, CHMP2B, TFB1M, CRNKL1, CDKL1, C3AR1, TSPAN18, PAX5, XPOT, TAF4, TLE1, CCDC60, DDX60, DOCK4, RGSL1, MEF2A, AGBL5, CCDC40, PHF12, THADA, SORL1, ARFIP1, COPZ1, ERCC8, RPP30, DYNC1I1, POU6F2, JUP, SLC1A2, TMEM108, LRBA, KDM2A, CD84, PLS1, TRABD2B, CCDC125, ZFYVE27, ZNF678, STX18, TADA2A, MYO5A, KLF9, ITGB5, TOP3A, GMDS, KDM4C, PAG1, KCNC2, ANK3, CDH23, YPEL2, TRUB1, XKR6, RCN1, TMED3, SLC39A11, SNX3, IGF1R, FYN, UNG, RAPGEF5, RPUSD3, MYO7B, UBL3, FXR1, TRMT11, HOXA3, ZNF85, RPRML, TCAIM, LHX4, TMEM63C, RAI14, WWOX, ACP5, GSG1L, MCM7, ZNF331, S100A9, LHFPL2, NR4A1, PPFIA1, GSPT1, PRDM15, CPVL, DPYD, RRP1B, ESRRG, HACD4, RBFOX1, NXPE2, MEAK7, SENP1, ELK4, AKAP13, ZFAND4, NKX6-1, ZBTB20, TPH2, RFTN1, AGTPBP1, NEK6, GLIS1, PRKAG2, TRDMT1, MED12L, DISP1, RELN, LCP1, SLC47A1, HACD2, IFT88, IGLL1, PITPNC1, ARL4A, DNAAF9, TIMP3, CCDC69, BAZ1A, KLHL2, PIAS2, HGFAC, SNX18, NR2F6, DIS3L2, IQGAP3, GRIN3A, PRKCE, DAP, GINS4, ISM1, TMEM132B, ZNF343, HMGN3, EIF2AK4, TTF2, KCNMB3, ACSS1, ZNF2, FREM1, HERPUD1, CAMK1D, GRHL2, HSD17B7, RRAS2, BMPR2, EDARADD, EYA3, SP3, APPL2, CEP112, MFN2, SYNJ2BP-COX16, KAT2B, WDR7, TMEM182, INPP5A, EMB, SERPINI2, SLC17A5, EAPP, LCLAT1, HHIPL2, BDH1, TRIO, APOL3, MFHAS1, GALNT2, ZFPM2, PLEKHM3, PRR5L, GPHN, ZNF692, URGCP-MRPS24, ASPH, MGST1, RARRES1, TSPAN14, TBC1D14, TSPYL5, PAX1, MAPK6, MTHFD1L, IFFO2, MAD1L1, ING5, NOS1AP, EIPR1, HSPA14, DHX32, FIP1L1, NXN, PLEKHA2, ANKMY1, EGFR, NPM1, DSE, RAB3C, GLCCI1, HK2, GIT2, FMN1, RMDN2, S1PR3, LMO4, TRAK1, MBTD1, RGL1, RP1, IFT54, SACM1L, DENND1C, SFXN5, STAMBPL1, NBEA, SOCS6, SPOCK1, PALM2AKAP2, NOTCH1, MRPS27, GOT2, MKNK1, PCDH7, PRUNE2, ASAP1, OPCML, CDK14, CNOT4, FBLIM1, THAP12, TDRKH, HTR3B, VTI1A, VAC14, GRM8, DYM, RASSF5, ERAP1, C3orf49, MED27, SYNE3, C7orf25, HPN, NHSL1, TMEM65, SLC16A4, CREG2, SH3BP5, M6PR, NSMAF, ANKRD44, FBXO46, YIPF7, RABGAP1, CALD1, PTP4A2, PSD3, SOX12, CLDN5, ABHD3, MOB3B, PDLIM1, IQCB1, KCNQ1, OPA3, YWHAE, PLCE1, PIK3C2B, CASZ1, BLK, DNTTIP2, MEGF6, PXDN, SNX29, NAV2, NYNRIN, COL19A1, ACAP2, PSTPIP1, PPP2R5A, ITPR2, TMEM218, MEX3B, KLF7, CACNA1B, SLC39A9, PTPRU, DNAJA2, NIPSNAP3A, UTRN, GPCPD1, RPRD1B, MDGA1, BCL2, RANGAP1, TMPO, CAMK2D, STC1, FCHSD2, CAPSL, G2E3, INPP5D, ARHGAP24, TGFB2, NDUFA12, VPS50, SYNRG, GAB2, FLT4, DIP2C, NRG1, SGO2, PARVB, CHLSN, RUNX1, AGR3, DIDO1, BMERB1, GNAQ

Column: 41467_2019_9773_MOESM32_ESM.xlsx-Supplementary_Dataset_29-Unnamed_20
Caption: genes affected by the same association signals in each cell type analyzed (Supplementary Data **29**)  Supplementary data 29
Genes (893): SGF29, UQCRC2, SORCS1, HOOK3, PLCXD3, DAPK1, SH3BP4, SYNRG, NYNRIN, MCU, RAD23B, SOX12, AGAP1, SPOCK1, DET1, UBA6, TRAK1, ABCC4, PRR5L, MAST4, FMN2, NOX4, RBPMS, SOX5, NCKAP5, FGGY, BCAS3, HOXA3, KLF7, FRMD4B, XYLT1, DNAH14, RNF145, LEKR1, IFI16, PLEKHA2, EMC2, DNAJA2, PLPPR1, RABGAP1, MGST1, AUTS2, SFXN4, FBLIM1, ADGRB3, RBMS3, UBE3C, LYPD6B, MYO3B, ZFAND4, PDE8B, AHI1, CEP41, MYLK, ST8SIA2, CUEDC1, CAMTA1, BCL2, PAK4, TMEM218, BPNT2, LAMA1, KCNK9, ERAP1, PAX1, THEMIS, TMEM182, HSD17B4, ZNF678, PALM2AKAP2, P3H4, SEMA6D, IQCB1, HDAC9, SUCO, PDE10A, PDZD2, KIRREL3, CEP112, CHMP2B, BTBD3, DAB1, TMEM266, TENM2, FGF14, GNAQ, CDKL1, C3AR1, OXR1, SLC17A5, SNX19, B3GALT6, USO1, XXYLT1, SOCS6, EIPR1, RELN, PGLYRP3, STK4, NTRK2, C10orf53, PTPRZ1, GRIK4, EMSY, ESRRG, PIP4K2A, COPB2, RBFOX1, DPP6, NLRP5, SLC6A11, NEDD4, FILIP1, MEX3C, NLRC3, TGFBR2, TMEM120B, MCTP1, KLF11, PPFIA2, DGUOK, TTC39B, MAPK6, TJP2, COMMD6, RAPGEF4, LMO4, HSPA14, TRPM3, LMNTD1, SNX29, ZHX3, GLRA3, PRKAG2, ACSS1, TRMT11, TRERF1, USH2A, OPCML, SLC30A7, GRIK1, VGLL4, SOX6, MEF2A, LHFPL2, RFTN1, ANXA5, RPL34, NPM1, LINGO2, ARID5B, KLF15, GNA11, TIAM1, SYNDIG1, CACNA1D, NFYA, CTNNAL1, TNRC6B, EDIL3, FTO, FBXO46, COXFA4, SIM2, SIPA1L3, WWC2, IGF1R, EFCAB7, NIPSNAP3A, PUM2, FABP5, CRNKL1, NOS1AP, BAZ1A, ZNF800, ANKRD17, EIF2AK4, GRHL2, ING3, STARD13, PRUNE2, OR13A1, GRIN2B, LYZL1, IMMT, CDK14, MCM7, NEDD4L, ARFGEF3, NCOA2, PTPRU, PLEKHM3, GXYLT2, TRABD2B, SNX3, PRKCE, HHIPL2, ANXA4, PTK2B, NAV2, INPP5D, B3GALNT2, ARHGAP24, KCNMA1, HSD17B14, CLSTN2, TPH2, LGR4, EYA2, DIPK2A, G3BP1, TARBP1, ZNF423, FLCN, BIRC6, SPAG16, SLC16A4, RAPGEF2, PTDSS2, PLD5, BRD10, PFKFB4, DDX60, ALCAM, KIAA1217, NSMAF, PYROXD2, TIAM2, BICC1, FIG4, DCD, NEBL, EFNA5, TGFB2, ROR1, WRN, UGT3A1, TRIM33, ING5, APPL2, GPCPD1, ARFIP1, C5orf15, FMN1, KICS2, SLC22A12, GRIK5, NLGN1, PARP12, ST6GALNAC5, DCAF1, TUBGCP3, WDR72, GAB2, YWHAE, RAPGEF5, STMN2, CCDC125, ADAM19, CDH13, DNAH9, CAV1, ZBBX, DOCK4, ABTB3, NCKAP5L, GINS4, TEAD1, C3orf49, PDK4, ELMO1, MECOM, PDGFRA, TOP3A, CAMK2D, NAALADL2, MPV17L, PCDH15, TNR, MYL1, TMEM229B, DRD5, TCF12, CLASP2, FOCAD, PRKN, ZNF451, CEP97, BDH1, MACROD2, RPRML, TMEM108, STC1, KIAA1328, WNK2, TAFA1, ITPR2, EBF2, ZFYVE28, WARS1, RGSL1, ZNF385B, COL23A1, TIMP3, CRIM1, HERC4, THADA, FCHO2, M6PR, IFFO2, SFXN5, SRGAP3, KRCC1, MAPKAP1, KIF26B, RPRD1B, TFB1M, ANKMY1, CDC42BPA, KAT2B, SIN3B, NRG3, PDGFD, SLCO3A1, CADM1, STK39, BMPR2, HSD11B1L, DISP1, DLC1, INPP5A, PPIP5K2, DOK6, THSD4, KDM3B, SMAD3, SH3GL2, CPA6, CEP120, ADAM12, TNFRSF8, KIF2B, PEAK1, MOB3B, RAB3C, MYO10, CNTNAP4, USP31, RPS6KA1, FHIP1B, GABRG3, AFAP1L1, FAM25G, CAMK1D, MED16, ATP8A2, TSNARE1, NBAS, PARP8, TMC2, CACNA1A, ITGB6, GFRA1, URGCP-MRPS24, EYA3, DAP, PRKD1, VAC14, ACOXL, RGS12, CD200, MYO5A, SLC1A4, TMEM131, STX18, BCAS1, TMEM132B, MEGF6, TMEM65, LRRC4C, NRG1, WNT7A, TPK1, CPVL, CALD1, TMPO, PRDM2, NUMB, ASAP1, THRB, HS6ST3, ADAMTS15, BCL9, RNF130, PPM1K, RALYL, NXN, PSMA1, ELF2, ROCK2, SLF2, KSR2, CORO2B, MMUT, ST18, CIMIP1, TSPYL5, SLFN14, PCDH18, PDE1A, TTLL5, CHD9, SLC6A9, ASTN2, DYRK1A, EPB41L3, KIAA1549, PHACTR3, UEVLD, BUD23, COL25A1, RIGI, SV2C, ZNF626, RDH13, CUBN, FSIP2, FBXL4, MAP3K5, ETV7, FAT1, COL27A1, GPC6, CNTNAP5, MCC, FBXO28, MSRA, SNX24, STAMBPL1, PTPRT, PMAIP1, CDH12, RGS6, DESI2, STMN4, COL13A1, ATP9A, ZMIZ1, TTF2, PCDH9, TMEM63C, OSM, CCDC60, YAP1, TAF4, PRDM15, FSTL4, RAI14, PTPN13, AKAP1, AGBL1, SLMAP, MAF, ZNF804A, BTC, NR2F6, SPOCK3, SYTL3, RARRES1, THBS2, ANKRD6, VPS39, STAC, PDE7A, UTRN, PRMT8, MMRN1, ASTN1, TCF7L2, IGSF11, CYFIP1, MAGI2, SLC8A1, CADPS, LDLRAD4, TSPAN14, TRPC1, SLC9A3, ERC2, NDUFA9, EVC2, HAPSTR1, MYH6, HK2, PSD3, SERINC5, ITGA3, AHCYL2, DTNBP1, TRIO, KHDRBS3, ADAMTS17, MYL12A, XKR6, USF3, PARD3, KCNMB3, EPHA3, KDM2A, ZFAT, GALE, DAB2IP, IFT88, CTBP2, UPP1, KAT6B, FER, SLC1A2, DLG2, POT1, RORA, USP12, RRP1B, ANTXR2, ALG14, RASSF5, GLI3, BNC2, ID4, PPP2R2B, SENP1, ARHGAP31, AQR, CNN1, ERCC8, NOL4, FREM3, NKAIN3, FARS2, ACOX3, DIP2C, DIPK1C, KCNC2, TBC1D1, SMIM19, FMNL2, MYMK, PDE8A, LRRC7, TMEM114, LCLAT1, ANKS1B, TTC7B, ARPIN-AP3S2, ARAP2, H6PD, TXNRD1, FCHSD2, PHF12, NBEA, ITGA9, TACC2, ADAMTSL1, IQGAP3, MEX3B, CBLL1, OC90, ADAMTSL3, KSR1, NOTCH1, CDH20, RTN4, CROT, UBE3D, REST, PITPNC1, SPATA13, ATP8A1, ZFYVE27, PLCE1, OSBPL3, OSBPL6, COL6A3, MED12L, MB21D2, UBL3, OGFRL1, HSDL2, PRKG1, WDR7, DNAJB11, AKNAD1, CREB5, PTPRD, LUZP2, HACD4, SYT14, LSAMP, CNTN3, PCSK6, HNMT, GLCCI1, VPS54, STK3, GRM5, DGKB, SLC39A11, DYNC1I1, AGTPBP1, ARB2A, CHLSN, THRAP3, SPIB, GDAP1, SLC35F4, EIF5B, NHSL1, GALNT2, WDFY4, DIP2A, TDRKH, SP3, DNAJB14, REC114, GOT2, GSG1L, YPEL2, SIX3, NRG2, IFT54, FBN2, LHFPL6, EAPP, ANTXR1, PTPRM, COL4A2, WNT5B, ZBTB20, MBTD1, YTHDC2, MCTP2, TBC1D14, GALNTL6, TSC2, CSMD3, TCF4, DCC, CACNB2, CTTNBP2, MGLL, TMEM178B, COL14A1, GLIS1, KLHL2, PLCB1, FANCA, CDK6, ANKRD28, POU3F1, TMEM132D, ZNF100, DNTTIP2, IRF2, SLC47A1, IGSF21, ARHGAP17, TSPAN18, C10orf105, NEK3, ZNF536, ABCD2, TMTC1, EYA4, NT5E, EGFR, FRMD4A, SHISA6, SORCS3, DIDO1, NUDT12, SYNE3, NEK6, GMDS, TRUB1, KLF6, CLDN5, TLE1, DENND5A, HMGN3, HSF2, MCPH1, CNOT4, RNPEP, PARVB, HYCC1, POMP, EDARADD, TWF1, DHX35, SYNE1, HSD17B7, ANK3, FHIT, UNC93A, SGO2, PBX1, VPS41, TADA2A, PFKFB3, AMOTL1, PXDN, NCS1, GNG12, GNAO1, CPNE4, GAK, S1PR3, MARK3, FOXN3, PPFIA1, FGF20, MAD1L1, ENTPD6, TAFA5, KRT78, MTHFD1L, RGL1, CNTN5, RP1, ITGB5, DCLK1, CRBN, PTGFR, ENOX1, NDUFA12, GRAMD2B, GAS7, TMEM184B, ABCC11, ITPR1, SEC31A, EPC1, ZNF341, HPN, RASGRP3, TCAIM, XRCC5, DSCAM, NUP98, GPR52, SEC24D, ALK, RBM26, DCBLD1, CHST6, SEMA3A, EXOC4, DSE, DRC9, HTR3A, CRYBA4, ARHGAP18, ZNRF2, AGBL5, MED27, DNAAF9, CSMD1, GIT2, CHST15, TYW3, KDM4C, NLRP1, ENPP1, CCDC39, GSPT1, MRPS35, ATXN7L1, SGSH, HNRNPM, PLPP3, SYNE2, PLCB4, PLPP4, CHN1, SPRING1, CDK5RAP2, ARHGAP10, ZNF2, APOL3, GRID1, ABHD3, JAM2, CYBRD1, OPA3, TRDMT1, GOLGA3, CMIP, SACM1L, PIK3C2B, MYCL, KCMF1, ADGRG6, DRAXIN, GRIP1, SLC10A7, FOXK2, PDLIM5, AKAP6, SOBP, ADGRB2, PIAS2, WWC1, IL31RA, DOCK1, TNIK, CDH17, VEPH1, FOXI1, EBF3, GALNT16, LAMA3, SLC22A13, LPA, OR2Y1, NELL1, KRABD2, CCDC38, SPTLC3, RIN3, FOXN2, LRRC8B, MEAK7, CADM2, FYN, OTOGL, NPC2, RAP1A, ZNF692, BTBD2, TMTC2, EMP1, CASZ1, GBE1, ACSL1, ZNF331, BICD1, DIS3L2, PRKACB, FREM1, ANKRD44, SNX18, OSBPL10, SYNJ2BP-COX16, VPS50, INPP4B, LRP2, CHRNA7, CDKAL1, EIF2AK2, ARL4A, RHOBTB2, ELAVL2, RIT2, PLCL1, SPTLC1, DYM, CHL1, TMED3, CECR2, SLC4A8, ELK4, FOXP1, GRB14, MKNK1, PCDH7, FIP1L1, RPP30, GABRA4, NRXN3, CDH10, RNF10, TCTN1, HFM1, EPHA5, ABCA6, SYNPO, MMP16, RSRP1, ELMOD1, SEL1L, ASPH, HSD17B3, NCAM1

Column: 41467_2019_9773_MOESM32_ESM.xlsx-Supplementary_Dataset_29-Unnamed_21
Caption: genes affected by the same association signals in each cell type analyzed (Supplementary Data **29**)  Supplementary data 29
Genes (817): URGCP-MRPS24, WWC2, ARFIP1, SYNE3, CEP112, ZNF626, ADAMTSL1, AGAP1, MEAK7, NR2F6, TTLL5, IFT88, PAX1, PRDM8, TRIM35, RABGAP1, EMC2, DOK6, EPC1, IGSF21, TTC7B, FLCN, PARP12, AKNAD1, GXYLT2, LCLAT1, MAST4, ENPP1, PCDH15, MED12L, PIAS2, TRERF1, CAPSL, PCDH18, DDR2, CCBE1, PPFIA1, KRABD2, DRAXIN, DNAAF9, EDIL3, STAMBPL1, SLCO3A1, WNT5A, IQGAP3, CYBRD1, NAV2, COL27A1, C5orf15, STX18, PRKACB, UGP2, GATA4, DAP, PAK4, TNFRSF8, ING5, LRP2, CDKL1, KCNK9, FGG, SPRING1, CAV2, LHFPL6, M6PR, TMEM218, FREM3, DRC9, SOX12, TMEM229B, DOK5, MEX3C, PHF12, RDH13, COL19A1, BUD23, GUCY2C, CRACR2A, SAMD12, MCC, NDUFA9, CSMD1, NKAIN2, SYNE2, HSD17B14, UBE3C, KIRREL3, TMTC2, PCSK6, RTN4, CEP120, SLC35D2, THEMIS, TDRKH, NAALADL2, SOX5, TMED3, GDPD5, ACOXL, MSH3, BCAS3, SYTL3, GLCCI1, ADAMTS5, AHI1, KLHL2, RGS9, DYNC1I1, IFT38, ZNF451, NPM1, PARD3B, GNG12, DLC1, ZNF100, OXR1, ELF2, ARID5B, USO1, RNF10, BCL9, HAPSTR1, SLC14A2, PEAK1, ANKRD44, CUEDC1, NOX4, ARB2A, CDKAL1, ANKMY1, PHACTR3, MYH6, LGR4, TMEM182, MCHR1, DIP2A, KCNMA1, ZFYVE28, THRAP3, ITPR1, TCF7L2, GAB2, FMN1, GALNT2, NCOA2, NRG1, FAM3C, TRPC1, CHRNA7, SLC16A4, PRKCE, MACROD2, PDE7A, TARBP1, RASGRP3, NLRP5, ARHGAP10, ITGA3, OPCML, TRAK1, FGF14, PALM2AKAP2, RSRP1, EMP1, SNX18, AKAP1, RRAS2, KAT2B, MEX3B, PIP4K2A, TSPAN14, MCU, KCNH7, PRUNE2, SLF2, DSE, RPP30, ITGB5, SMAD3, PLCE1, CORO2B, ALK, ATP1B1, YIPF7, HS6ST3, DENND5A, CYFIP1, COL24A1, RAPGEF4, CROT, MMP16, NOS1AP, ELK4, UPP1, RFTN1, THRB, EIPR1, ANXA4, DAB1, CACNB2, NDRG3, FOXP1, RPRD1B, EIF5B, CRYBA4, THSD4, CNTN3, HPN, CHLSN, KSR2, CDH20, RBM26, TTC39B, MRPS35, NIPSNAP3A, RUNX1, INPP4B, ABHD3, TRABD2B, MAD1L1, TBC1D1, DIP2C, LHFPL2, FCHSD2, RELN, KLF7, CCDC149, ZFAND4, KIAA1217, TRIM33, DACH1, INPP5A, MYL12A, ANTXR1, TMTC1, TRMT11, TCF4, CASP12, CDC42BPA, ANKS1B, DAB2IP, MYO5A, ATXN7L1, ANKRD28, FOXN3, ALG14, PLA2R1, MED27, NLGN1, EYA2, WDR7, TLE1, SLC41A3, REC114, COL14A1, SPTLC3, ATP8A2, KDM4C, SEMA6D, BDH1, HSPA14, CDC27, SIPA1L3, XRCC5, MFHAS1, KIAA0825, TP73, RPS6KA1, KCMF1, TACC2, BNIP5, HOXA3, EFCAB7, PPP1R21, HSDL2, ARHGAP17, KLF12, FREM1, GAK, ZMIZ1, OC90, NXN, GSPT1, MAP3K5, PRKAG2, PARD3, ACSL1, TWF1, ASPH, TBX15, HERC4, CTNNAL1, ANXA5, NEDD4L, GIT2, DCBLD1, EMSY, AGTPBP1, ELMOD1, PDE1A, CEP97, UBA6, ZNF331, SNX19, THADA, PLCB4, PDLIM1, BCL2, FBXL4, DYM, ZNF644, SLC10A7, SLC26A4, PPP2R5A, ZNF341, LAMA3, COPB2, PFKFB3, TEAD1, PREX2, DET1, NPC2, MKNK1, SLC1A4, USH2A, SYNDIG1, GDAP1, CD84, ERC2, DDX60, NSMAF, ARHGAP24, FMN2, GRHL2, OR13A1, ARAP2, AMOTL1, ARHGAP15, PDLIM5, ZNF692, MB21D2, STC1, PLEKHM3, KHDRBS3, TADA2A, DIPK1C, TMEM132B, FIP1L1, NEBL, TGFB2, HMGN3, GSG1L, DIDO1, PTPRD, VPS39, CRNKL1, UTP11, GPCPD1, DPYD, KCNMB3, PLCB1, XYLT1, HTR3A, NUDT12, GRB14, AMFR, HDAC9, ACOX3, SOX6, BMERB1, S1PR3, KLF9, NFYA, GRM5, RNPEP, EGFR, B3GALNT2, EXOC4, SEMA3A, BICC1, VGLL4, SFXN5, PCDH7, SLC39A9, SLC39A11, ESRRG, TAFA1, GRIN3A, AGBL5, NRXN3, ATG3, MGLL, IL31RA, FMNL2, TIAM2, ARL4A, STK39, STK3, GNAQ, NCAM1, ITGA9, B3GALT6, BNC2, RAPGEF5, COL13A1, KDM2A, REST, GRIK5, TMEM63C, CRYZ, USF3, DOCK4, XXYLT1, DOCK1, BAZ1A, GAS7, SIX3, MED16, ANKRD17, PBX1, MYMK, VEPH1, SLC4A4, CSRP3, HOOK3, BRD10, WARS1, STPG2, SEC31A, CECR2, AQR, COL12A1, NINJ1, IQCB1, OSBPL3, ZHX3, SH3D19, SP3, CLDN5, ABCA10, SOX1, SERINC1, DUSP10, TNIK, NYNRIN, RNMT, LMO4, CCDC60, OSBPL10, ID4, SOCS6, YWHAE, NCKAP5L, FTO, NDUFA12, MAGI2, CEP41, BIRC6, CADM1, IFTAP, MBTD1, ZNF474, RHOBTB2, NLRP1, KIF26B, NPR3, SYN3, RNF145, CPED1, ADAM19, NEDD4, ZNF423, CACNA1D, AHCYL2, PFKFB4, FOXK2, SLC25A21, PIK3C2B, IRF2, LYPD6B, FRMD4B, LDAF1, RARRES1, RASSF5, TSC2, DIS3L2, ROR1, RIGI, ST6GALNAC3, ZNRF2, RIN3, TCF12, PXDN, AFAP1L1, SPOCK1, LEKR1, NEK6, KRCC1, MCTP2, GFRA2, FER, CLSTN2, RAD23A, HSD11B1L, SLC47A1, CARD14, CCSAP, ASAP1, TNRC6B, USP31, NT5E, SH3BP4, C10orf105, ABCC4, MAPK6, AGBL1, BABAM2, OPA3, PRKD1, SIN3B, SUCO, PLCXD3, FHIP1B, ERCC8, TMPO, TP53I11, DNAJB14, YAP1, ADAT1, PUM2, MECOM, TENM4, VAC14, SGF29, MGST1, SNX3, DGKB, PRELID2, APOL3, NEK3, UTRN, HACD4, IMMT, RPUSD3, PTPRM, POT1, H6PD, STMN2, POMP, EBF2, DHX35, ENOX1, CADPS, TSNARE1, G3BP1, STK4, DYRK1A, WNT5B, SPIB, MSRA, RORA, MYCL, RP1, NUP98, TAF4, CCDC39, CACNA1B, FAT1, YPEL2, ZBTB20, GABRG3, SIM2, LINGO2, DNAJA2, MARK3, CNN1, ROCK2, WWOX, VPS13B, NUMB, CTBP2, VSTM5, FAM25G, CRBN, GOT2, GINS4, COL6A3, EIF2AK2, SGO2, PRKG1, RAB38, ATG14, SV2C, SLC9A3, FOCAD, OSM, WWC1, GOLGA3, SYNRG, MYO10, CTTNBP2, UBE3D, ZNF678, UEVLD, PTDSS2, EIF2AK4, OTOGL, FBLIM1, CASZ1, FBN2, CNOT4, C3AR1, TBC1D14, CDH13, PGLYRP3, UBL3, MEGF6, PARVB, DNTTIP2, STAC, DISP1, SGPP2, VPS41, SPATA13, EVA1A, KDM3B, TCTN1, ARPIN-AP3S2, FBXO28, MYBPC1, RRP1B, KIAA1549, FBXO46, ZNF800, TMEM184B, FCHO2, TNFSF13B, MYOM1, HSD17B4, COL4A1, CRIM1, SLC22A3, KAT6B, CHMP2B, OGFRL1, TRDMT1, RMI1, RAD23B, PRDM15, ADGRG6, VPS50, PYROXD2, STARD13, PRPF18, GLI3, FYN, LRRC4C, PBX3, ZNF343, COX7B2, TTF2, C5orf58, CREB5, EPHA3, BCAS1, HNRNPM, PTPRT, RGS6, ST8SIA2, TXNRD1, ROR2, KCNQ1, HYCC1, PPIP5K2, ADAMTS2, TMEM131, SLC22A13, EVC2, ARHGEF10, KRT78, ZFAT, RBPMS, ARHGAP18, TFB1M, YTHDC2, ZBBX, CLASP2, SLC2A9, PRR5L, SPOCK3, SLC13A1, GNA11, NCKAP5, P3H4, GRID1, IFT54, DTNBP1, EYA3, C3orf49, CALD1, PDE8B, WDFY4, FIG4, RAI14, APPL2, PSD3, PDE10A, RGL1, CHST15, DIPK2A, PLEKHA2, SLC8A1, FANCA, BICD1, KLF11, ORAI1, PPM1K, IFFO2, AKAP13, RGS12, WDR72, ARHGAP31, BMPR2, TOP3A, CIMIP1, SLC6A9, COL25A1, BTBD2, TSPYL5, CHN1, RBFOX1, TPH2, KCNJ12, FSTL4, SACM1L, CDK6, ELMO1, SLFN14, CDK5RAP2, CAMK1D, SENP1, ATP9A, TBC1D4, SLMAP, ALG10B, MCM7, SEC24D, PTK2B, CPVL, NBEA, NOTCH1, FARS2, IGF1R, USP12, AKAP6, ATP8A1, MCPH1, TRIO, CDH17, CAST, MRPS5, ZNF385B, RRAGD, SPAG16, GMDS, C10orf53, KCNC2, BPTF, EAPP, SMIM19, CDK14, HNMT, CMIP, MYO3B, CAMTA1, TCAIM, GPC5, FILIP1, TGFBR2, COL23A1, AMN1, TMEM266, SYNPO, RAPGEF2, TTC39C, FGGY, PRDM2, TNR, DSCAM, DESI2, SYNE1, EDARADD, FGF20, RPL34, DCAF1, SOBP, NUDT7, GRIP1, MTHFD1L, SLC1A2, THBS2, RSU1, SCN8A, MYLK, PTPN13, ADAM12, KIAA1328, HSPG2, GPC6, PTPRU, CAMK2D, PLPP3, MEF2A, SNX29, GLIS1, TMEM108, DNAJB11

Column: 41467_2019_9773_MOESM32_ESM.xlsx-Supplementary_Dataset_29-Unnamed_22
Caption: genes affected by the same association signals in each cell type analyzed (Supplementary Data **29**)  Supplementary data 29
Genes (833): SLC17A5, UTRN, MORN3, PGLYRP4, RPL34, UBL3, ARHGEF10, COPB2, AGBL5, COL13A1, ZNF423, CYFIP1, HSD17B7, PIK3C2B, SLC10A7, ALG6, ITGA9, SYNE2, TTC39B, RASGRP3, TTC7B, NAA38, TMEM229B, COX7B2, CALD1, OSM, FIP1L1, PHF12, MYMK, RNF145, CNDP1, CROT, EPHA7, CAPS2, ENOX1, TNRC6B, ENPP1, DUSP10, HDAC9, ZFAND4, ASPH, TAF4, FER, GPC6, EIF2AK4, IFT54, BDH1, PPIP5K2, GLCCI1, RNF111, NUDT7, STX18, CRYZ, DAP, HOXA3, APOL3, ANXA10, DAPK1, LRBA, KIAA1549, HERC4, PUM2, AGBL1, TRIO, SERINC1, OC90, EPB41L3, INPP5D, FSTL4, NOS1AP, RCN1, UBP1, FSIP2, GET1, TBC1D14, NCKAP5L, TTF2, TEAD1, NEDD4, REC114, TSPAN14, DYRK1A, STAC, MYO5A, FARS2, CHST15, FGF20, VIM, TBX15, SLC41A3, MCPH1, DNAAF9, B3GALNT2, ANKS1B, REST, GPCPD1, ANXA4, ARHGAP24, TOP3A, TNC, RGS12, CPA6, IRF2, TSNARE1, TRERF1, USP12, ST18, STMN2, CRACR2A, USH2A, VGLL4, TMEM182, NEGR1, EIF2AK2, ESRRG, MSH3, KDM2A, AGTPBP1, APBB3, POT1, PPFIA1, WWOX, PITPNC1, CSMD1, DNAJB14, NYNRIN, TIMP3, LRRC8B, AFAP1L1, SORL1, UQCRC2, NPR3, TARBP1, CLDN5, ABTB3, ASTN2, MPV17L, VEPH1, PDGFD, OPCML, TRMT11, GNAQ, DPYD, STARD13, VPS54, THAP12, MCTP2, CELA3B, NUDT12, PXDN, TRIM35, PCDH9, PACRG, BCAT2, C5orf58, ALOX5, NEDD4L, PCSK6, KLHL2, GAS7, MFHAS1, MKNK1, DCC, KHDRBS3, TBC1D1, SLC1A4, FPGT, DRAXIN, CDYL2, PFKFB4, FAT1, TCF4, TFB1M, SLC39A11, STC1, NPM1, TPH2, SPOCK1, CDH13, ADGRE1, PDE7A, ALG10B, DCP2, RBM26, ETV7, B3GALT6, TCAIM, LINGO2, ARID5B, CYP7B1, SLC22A1, CDK5RAP2, EYA2, URGCP-MRPS24, NOTCH1, SNX29, NLRC3, VPS13B, ING3, FANCA, ADAMTS17, MYO3B, BICD1, ELMO1, ADGRF4, RORC, OXR1, EGFR, EYA3, GAK, HYCC1, KCTD8, VPS39, GRID1, FIG4, PERP, PRDM15, DNAJA2, ITGA3, PDSS2, ZNF331, SUCO, ANKRD44, PLEKHM3, RDH13, PIP4K2A, SLFN13, SP3, STK4, BICC1, POMP, PMAIP1, CNOT4, TDRD3, NRG1, GIT2, MCM7, RPN1, OLIG1, NFYA, GALNT2, PDLIM5, PAX1, MYCL, EBF2, LSAMP, EMB, CACNA2D3, ITPR1, ADAM12, MGLL, ZFYVE27, TENM2, PLS1, ROR1, LRP2, GRB14, CCDC60, UEVLD, IRF6, IQGAP2, TP63, MECOM, TPK1, NOS1, LYPD6B, KIT, DIPK1C, DSE, HSDL2, YPEL2, YIPF7, CPVL, TMEM65, ANKMY1, TCF12, CCDC149, TAFA1, KCNQ1, GUCY2C, RAI14, CSRP1, KRCC1, CALN1, KIAA1217, IGSF21, BCL2, C10orf105, ZNF343, XYLT1, AUTS2, INPP5A, TNFRSF8, PTP4A2, HSD17B4, FAM110B, DYNC1I1, KRABD2, RPP30, FGG, AHCYL2, PBX1, ROCK2, TCTN1, DCAF1, GSG1L, CAMK1D, C5orf15, DACH1, WARS1, HMGN3, PUS7L, ADAM19, ATG3, COL14A1, POFUT3, SYNRG, TNR, NINJ1, WWC2, MRPS5, XKR6, RORA, THRB, FBXO28, XRCC5, GDAP1, LMO4, ARHGAP10, RAP1A, SIN3B, PDE1C, DIP2A, DET1, ARHGAP18, ADGRG6, BRD10, PTPRM, RPUSD3, GINS4, ZBTB20, AFF1, TNIK, ERCC8, RNF144B, KLF11, EPC1, CD84, MEAK7, CIMIP1, NEK6, MOB3B, C3AR1, SPIB, KAT2B, FAM25G, NSMAF, SGPP1, SLC4A8, IMMT, FGF12, RABGAP1, SGSH, ADAMTSL1, TMEM184B, CACNB2, RBFOX1, SYTL3, IL31RA, RGL1, SYNE3, XPOT, INO80D, H6PD, NEBL, C3orf49, FOXN3, PTK2B, STAMBPL1, FCRL1, ZFAT, RAPGEF4, SLMAP, MARK3, SYNDIG1, ACP5, ABCA6, MAML2, FHIP1B, ABHD3, PLD5, ARFIP1, ERC2, ARL1, BIRC6, ZBBX, SNX3, FCHO2, SLC16A4, EXOC4, ATXN7L1, RRP15, LBH, SIX3, RBPMS, NKAIN2, MAGI2, MCU, PSMA1, AKAP6, ARAP2, ERAP1, ANKRD28, SYNJ2BP-COX16, BTBD2, WNT5B, NLRP1, KLF7, FRMD4A, KCNMB3, LIN7A, ATF2, ST6GALNAC5, G3BP1, CREB5, BABAM2, TADA2A, ATP8A1, NCOA2, TMEM266, SACM1L, IGF1R, ITGB5, MEF2A, ARPIN-AP3S2, SORCS3, WDR7, MGST1, G2E3, DNAJB11, DNAH14, ANTXR2, NBEA, KCNK9, ZMIZ1, DDX60, DAB1, SFXN4, HTR3A, FBXO34, VPS50, MAFB, MACROD2, MYH6, MEX3B, SPATA13, ATP8A2, MBP, SNX19, CDKL1, CEP97, RAB38, TTC39C, GSPT1, ACSL1, ZNRF2, CHRNA7, CRBN, ANKRD17, UBA6, IQGAP3, RNF10, ROS1, HFM1, AQR, RNPEP, FOXK2, PTPRD, GCSAML, ASAP1, CNTN5, PARD3, FBN2, CDH20, TMEM131, ARHGAP31, PARVB, TMEM63C, ACOX3, RP1, USO1, DIDO1, KIRREL3, SLC1A2, SEC24D, TMEM108, SLCO3A1, MRPS35, ANK3, EIF5B, CNN3, HK2, ACSS1, CTSC, COL24A1, FOXN2, PRR5L, ZNF451, CAPSL, KCMF1, NEK3, PAK4, SLC24A5, ADAT1, ARHGAP15, EDIL3, KLF9, RUNX1, CYBRD1, MTHFD1L, TMEM132B, CRNKL1, PDE1A, RSU1, CEACAM3, BMPR2, RPRD1B, YTHDC2, KRT78, DIPK2A, TNFSF13B, DOCK1, NLGN1, CAMK2D, GOT2, SFXN5, CHLSN, PTDSS2, BNC2, MYLK, HNRNPM, RGSL1, TRUB1, CHMP2B, SNX24, ABHD12, GABRB1, SLC35D2, PPM1K, EIPR1, FBXO46, TGFBR2, CDK6, NTRK2, PRUNE2, TRAK1, DLG2, SIM2, BTBD3, SLA2, ATP9A, IQCB1, DAB2IP, NKX6-1, SIGLEC15, SPATA18, UBE3C, RFTN1, RGS9, EFNA5, CADPS, NUP98, GOLGA3, GAB2, DRC9, GXYLT2, TCF7L2, ITGA11, PPP2R2B, HACD4, DLC1, LCP1, HOOK3, SMIM19, MYL12A, PYROXD2, TUBGCP3, SOCS6, DESI2, SLC9A3, ZNF100, SPP2, SLC6A9, LGR4, RASSF5, TMEM218, FMNL2, OSBPL10, SGF29, SOX12, TBPL1, KDM4C, GRIN3A, ITPR2, BUD23, JDP2, SYNCRIP, RSRP1, ABCC4, ZNF341, CASZ1, MXD4, FREM1, TIAM1, SLC8A1, CDK14, KLF12, GMDS, DENND5A, MDGA2, SPAG16, NKAIN3, PLCB1, THBS2, GLRA3, PARP12, BAZ1A, DIS3L2, LAMA3, SLC39A9, ACOXL, HPN, RNF130, EMP1, SLC30A7, GFRA1, TSC2, RGS6, HAPSTR1, KDM3B, ARB2A, GRIK1, COL6A3, ALK, PSTPIP1, RRAGD, IFTAP, TACC2, NIPSNAP3A, HSPA14, CCDC125, ACAP2, PRKACB, TMPO, ELK4, UBE3D, IPCEF1, CPNE4, CDKAL1, PIAS2, LHFPL2, PITRM1, ARL4A, INPP4B, TOP1, CLEC1B, OTOGL, CEP112, KIAA1328, SPRING1, MAPK6, PAG1, CLSTN2, PRKCB, MFSD1, GRM8, TRABD2B, MED16, DIP2C, ZNF692, OSBPL3, NR2F6, USF3, KAT6B, FOCAD, YWHAE, GRID2, PLCB4, CDH17, THSD4, THEMIS, GPR52, IFT88, NPC2, OGFRL1, MAP3K5, TP73, TMED3, TRIM33, NDUFA12, MBTD1, RTN4, KCNMA1, QRFPR, FCHSD2, GRIP1, CCDC141, SPTLC1, C7orf25, CADM2, CRIM1, PRKAG2, NDUFA9, RAD23B, FMN1, PPP2R5A, OPA3, PFKFB3, SENP1, UTP6, CEP120, MAD1L1, ST7, PTPRT, AHI1, NCAM1, MED12L, COQ8A, RAPGEF5, SH3BP4, COL19A1, RPS6KA1, CDC27, GLIS1, SEMA3A, THRAP3, ZNF85, CRYBA4, APPL2, FBXL4, PLEKHA2, L3MBTL2, FYN, NUMB, SLF2, CKAP2, SLC22A13, CACNA1B, VAC14, PCDH7, SNX14, CHAT, MEX3C, SNX18, PRKCE, PLCE1, FRAS1, CADM1, MNDA, UQCRHL, TESPA1, ANKFN1, CD180, RRP1B, BTC, CCDC39, UPP1, CEP41, NXN, CCDC69, SIPA1L3, ASTN1, KIAA0825, CTBP2, RAPGEF2, FGF14, DYM, SLC47A1, RAD23A, RELN, SYNE1, MATN1, MED27, GNA11, ARHGAP22, FOXP1, AMFR, EMC2, MYL1, KCNJ12, HNMT, NAV2, CACNA1D, TSPAN18, VPS41, PSD3, IFFO2, FGGY, MSRA, COL23A1, DISP1, SMAD6, PALM2AKAP2, STK39, FRMD4B, LDLRAD4, PDLIM1, RIGI, RHOBTB2, UNC93A, EVC2, STK3, GABRG3, CAMTA1, NHSL1, ING5, PBX3, SLC26A4, RIN3, ELF2, SLC2A9, ELMOD1, SYK, ZFP36L2, JUP, OSTN, DTNA, TMTC2, PRDM16, PRDM2, FLCN, MYO7B, UTP11
